Paper: PMC11819960
Source: Rummagene, which extracts columns of genes from supplementary tables. Genes are given as human symbols even where the study used another organism, and not in the table's order.

Column: molecules-30-00498.nxml-Table_1-Cargos
Genes (20): MMP14, GSTP1, HSPA1A, RAB7A, RAB3B, CLIC1, GATA3, TIMP3, RPS3, PROM1, CD63, CA1, CD44, EGFR, IDH1, ABCG2, PKM, DDX53, RAB27B, CD274
